Paper: PMC11408438 (part 1 of 2)
Gene lists read by software from the paper's tables and supplementary files (Rummagene). Names were converted to human gene symbols, whatever the organism studied; row order is not kept.

Column: 12672_2024_1331_MOESM1_ESM.xlsx-Table_S2-Unnamed_9; 12672_2024_1331_MOESM1_ESM.xlsx-Table_S4-Supplementary_Table_4_Results_of_proteome-wide_Mendelian_randomization_of_prostate_cancer_UK_Biobank
Genes (1602): SPARC COL3A1 GRHPR ENPP2 MMP8 ENPP7 STX7 TFF1 CDNF TAGLN GREM2 HTATIP2 CNTNAP2 LILRB3 HMOX1 GPT UGT1A1 ADAMTS13 ASGR1 CFHR1 ARG1 CBL MAP2K1 CLEC4C TGM4 MAP1LC3A CST7 IRAK4 SCARA5 PNP NETO1 BPI AASDHPPT IL22 PHPT1 RBP5 AMBP ICOSLG HGF CRIPTO IGFALS PPIC GLIPR2 NID1 ENO2 FAM20B RTN4R NAGK UBXN2B FCN1 TIE1 TMEM190 SEMA5A SEMA4D CHST9 ADH1B MPG SERPINE2 ADAMTSL1 NTRK3 PGM1 RECQL KLK8 COL18A1 ADIPOQ MANBA PSMD9 ST3GAL6 TLL1 ALDOB DSG2 ACAT1 NME2 GAPDH PGLYRP1 BPHL HBQ1 GOLM1 ADAMTS5 TXNDC12 SNUPN RFK IL16 EDAR CYTL1 RAD23B CHRDL2 S100A6 PPIH BTD GDI2 DCLK1 COLEC11 BCHE COMP ALKBH3 CXCL9 HPGDS DNAJB4 SPINK2 CPA4 BMP1 FGF23 DAPP1 LRRTM2 ITIH1 NBL1 SH3GLB2 RNASE6 RBP1 B4GALT7 SEMA4A NIT2 MANEA CTRB1 NTNG1 COL11A2 STAMBPL1 DYNLL2 GSTM1 PSAT1 PTGES2 FCGR3A DPT POMGNT2 GMDS PYY NDRG3 CTSF SELE ITPKA MAPK8 IL36R NUDT2 OLFM2 CPXM1 CNP SMPDL3A POMC EGLN1 SLMAP TES SH3BGRL3 FCER2 SAA4 TREM2 NUDT12 MVD EVA1C DNAJC17 VOPP1 PIGR PROK2 CCL15 EGFR SF3B4 PLA2R1 PNKP PTPN9 GLB1 HBZ FKBP7 ACAN TEK SPARCL1 SMOC1 FGF2 AFM APOE CDON HRG FOLH1 KIAA1549L FCRLB RCAN1 SLAMF7 CRABP2 OMD CHGA MDK STIM1 GNGT2 REN SFRP4 IL33R PLXND1 TF KLRB1 MATN3 PTK7 CEL TMEM132C CCL22 CTSS IL18RAP SMAD1 CXCL1 EPB41 AGER NOTCH3 SERPINA9 FCN2 SORD ELMO1 PDE4A SERPINA4 LGALS9 INHBC MTHFS DEF6 TG CDKN1B PIK3CG NPW MCEMP1 CRISPLD2 CRP PPID C6 HPCAL1 NOTUM TIMP4 MDGA2 INSR ITLN1 AOC1 GRAP2 F2 QPCT CCDC134 LILRB1 RFESD SNX8 ADGRF5 SDCBP2 TBCE FBP2 ANGPT2 TNFRSF1A SLITRK3 NPTX2 SERPINH1 PRPSAP2 VTN SEMA4C SMAP1 COLEC10 PLAU PLXNC1 UAP1 PAWR IL27RA MTHFD2 NQO2 MTHFD1 FAH FAM3B SORCS1 CLEC11A MXRA8 FBP1 ANGPT1 APOF LECT2 VAV1 LIMA1 B4GALT1 RTP4 COL6A2 C7 ARSK DLL4 MPO PCYOX1 FAM171A1 XXYLT1 ARL3 FAM171B S100A4 PIP MFAP2 ESD SPINK5 IL5RA AIF1L LBP ECHS1 GNLY APOA1 PFKM PF4V1 HAPLN1 TPST2 CD200R1 GLTPD2 LEFTY2 SDF2L1 RCN1 DKK1 APOA4 NT5DC3 PF4 PGP SULT1A3 DDX19B LOXL3 CLEC12A LYPD3 AP2A2 ULK3 CPN2 LRRC32 LY75 GAS6 RAB6B HS6ST1 FGL2 ANXA2 LAG3 DLL1 ROBO1 NID2 RRM1 ZYX EPHA10 NOTCH1 SELPLG PDLIM1 SNAP29 HSPG2 CTSH MFAP4 ERAP2 PKDCC CYB5A TESC GSTO1 IL18R1 ARPC1B C1QTNF5 SMOC2 QPCTL SLITRK6 SPINK1 TLR2 GPX7 ABLIM3 CD55 CR2 CLN5 PLEKHA7 IL17B EFEMP1 POLI UGDH MAN1C1 PCOLCE BPIFA2 HYAL1 VAT1 HSP90B1 DECR2 SELP MPPED2 PLA2G2A TXNL4B GP5 TFPI UNC5D PLAUR NME4 VEGFA SPINK4 TMEM132B CCNH ACADM B3GALT6 SAA2 KLKB1 CNTN1 NAGLU ANKRD27 IGFBP6 PDGFRA ADM2 FSTL1 PILRA ISG15 KIT MRC2 IBSP CXCL6 PTGR1 AMY2A MTRF1L ICAM4 EFNB2 CSGALNACT2 TCN1 IL12RB1 FABP1 CCT5 TPI1 PRSS22 LANCL1 CA3 FGR LRRC4B HK2 CYB5D2 TRIO LYVE1 METAP1 CX3CL1 TMEM132A LTBP4 AKR1B1 DNAJC10 ARF4 DHX58 SCARF1 IL22RA2 NADK POLM RPE NQO1 COL1A1 DCTD ANXA11 HNRNPAB MMP19 GRAP EPHA2 SEZ6L TFPI2 IL17RD CKMT2 CCDC50 TNC SIGLEC6 CPM HIBCH TRDMT1 SERPINB13 B3GAT3 LAMC2 TPP1 SEMA3E CES1 PCDH9 FOLR2 CCL5 DTYMK ATF6 CLSTN1 HEXB CST4 NDST1 SERPINB5 FGG ACAT2 DNAJB12 CFHR2 TSTD1 ERBB3 PROC GNPNAT1 PPP1R1A SEMA3G PLOD3 PDGFRL CD4 VIM HABP4 A4GALT CTRB2 TNFRSF17 TMEM9 EPHB1 THG1L COL10A1 GUSB CHST15 REG4 GSR STC1 SGK3 UPP1 SEMA3C UBE2F BTC GFRA1 MRC1 PLXNA1 AKR1C4 IDI2 ASPH NUDT1 SCUBE3 PDGFRB CD8A SNPH IFNAR1 EIF1AD BCAM CHL1 CEACAM8 CTSD SIGLEC12 PECR KPNA2 BOC CFD TMEM106B CELA2A NTRK2 LHB LCP1 COL6A1 CHIT1 PTN NCAN SVEP1 BTNL9 ASL ACP1 LILRB5 NRBP1 PDXK IL11RA HDGF IL6R NT5C3A CYB5R2 LTF LRP10 CCL14 DCTPP1 NT5C2 TNFSF12 IGSF8 ALDH6A1 COL15A1 DNAJB9 FCGR2A SIGLEC9 CXCL11 SAA1 PCSK9 PRKCA CHST4 S100A16 C1QTNF3 FCGR3B RET CST5 PENK BET1L LGALS3BP TIGIT DNAJC30 FGFR1 SHBG AMY2B LDHC FH FCRL6 DNAJB6 LRRC15 DPY30 ADH1C ADAMTSL2 HEBP1 MMP9 BMP7 NNMT ETFA CD248 CACNA2D3 PDCD1LG2 SWAP70 ADK RNASET2 RRM2B ARHGEF25 RPS6KA1 SCUBE1 REG3G PSG3 SULT2A1 HSPB1 MASP1 CMPK1 CNDP1 CLPS ASIP MCL1 SLITRK5 TALDO1 BRSK2 INPP5B GGH APMAP DUT SIRPA PNLIP KLK10 LGALS2 CBR3 MAPRE2 SBDS CHMP2B ENPEP ASRGL1 FKBP1B ABO JAG1 RARRES2 GRN TCN2 SYK P4HB TGFBI PRTN3 ARL4D OPCML SIGLEC1 CRYBB1 PKLR NCR1 CBR1 GP6 DMKN ACOT13 COCH VPS26A CD58 SUMO3 ACP6 PARP1 OAF CCM2 CREB3L4 GSTM4 IL2RA GFER ITIH4 AZGP1 SHANK3 WFIKKN1 ASAH2 CD68 FBLN5 ARFIP1 CCL23 EVL ENGASE LEPR SLITRK1 LRP11 FGFBP3 NSFL1C SPINK6 POFUT3 CTSV NMB TIMP3 RSPO1 GSTZ1 NUDT9 GALNT16 MSMB RNASE4 CRADD PRSS1 PSMB4 IL12B TNFAIP3 SIGLEC5 LPO SERPINA12 ATXN3 APOA5 LRP12 ICAM1 MST1 ADAM23 NLGN1 MMP12 DLK2 CFHR5 NRXN3 S100A2 SDF2 KDR ACAA1 BID EFNA3 MAN2B2 EPHB4 PLXNA4 CDKN2D LRRTM4 GNMT ACAP2 C3 LCT NAGPA TCL1A TMEM132D ITPA CNTFR OLFM1 TSSC4 GKN2 TNFRSF1B DBI ATRN LDHA UGT1A6 PRG3 CCS S100A7 HINT1 TPSAB1 PRKCB CRLF1 KRT1 INHBA GSTT2B FAP MANSC4 TXNDC5 CTSB EGF CPLX1 IGLON5 ENG PCBD1 TFRC KNG1 ACYP2 ATOX1 CETN3 MMP10 GUK1 ENPP5 SFTPB TMEM106A NTF3 LRPAP1 F7 ST13 HHIP LGMN PIANP MATN2 SCGN AKR1A1 CD59 THBS3 PTPRJ GNRH2 BTN3A3 UCMA INHBB PLCG1 MGAT4C LY9 WFDC1 VIT ENPP6 S100A14 TFF3 MX1 IL6ST KLK7 KYNU ACVRL1 NMT2 THBS2 TPSB2 HEXIM1 PSG9 GPNMB ACADVL PDCD5 SERPINF1 NCAM2 CCL18 PSMB1 CST2 BCL10 IFIT3 CAMP APOC1 DPEP2 HGD DUSP28 CHST12 IDUA EIF2B1 LGALS3 PARK7 TNXB ZFAND1 TSG101 PEAR1 NLGN2 COLEC12 NDE1 GPC1 APOBEC3G ACE LSAMP COL6A3 CHGB IFNL3 SPOCK3 KLC1 ALDH2 HAVCR1 PRCP FABP2 GMPR2 MIF OLR1 MFNG GABARAPL2 MMP2 EGFLAM RMDN1 BDNF IGDCC4 SPOCK2 DOC2B ALDH3A1 NPNT TNFSF13B MUSK SPINT2 CBLN4 MATN4 WBP2 C1RL HDHD3 CD177 BOLA1 NAAA LILRB2 RAB22A IGLL1 NRP1 PLA2G7 NOG FCGR2B GAA CRAT A4GNT MAP2K3 ENTPD1 NPPB GPCPD1 VNN2 B4GALT6 AKR7A2 MAPK12 ATF6B SPINT1 NT5M PMEL IL1RN CCL8 DSC2 FGL1 CRNN STAMBP ANXA4 PCOLCE2 GLRX3 C1QTNF9 BPIFB1 MAPRE1 SLAMF6 GLRX PLEKHA1 DARS2 PZP SRI KIR2DL3 REG3A NMRAL1 PCSK1 ANGPTL3 GZMM INSL5 ENO3 ALDH3B1 IGF2R FLRT2 DKK3 CA8 CXCL16 TPM4 MGAT1 IL15RA CHST11 ALB HAGH FCRL4 RGMA ARB2A ASPN FUT3 TNFSF14 ALDH1A1 ITGA2 CFI CD14 PDK1 PXDN PTGDS PMVK C1QL1 AKR1C3 RBP4 IGSF3 LDLRAP1 LCN1 FCN3 NELL1 NT5E AKR7A3 BDH2 SERPINB8 PSG7 GSN TNFAIP6 ARHGAP25 CFL2 IGFBP5 PPP1R14A PRDX1 GUCA2B ENTPD6 GMPR CROT CST6 TNFRSF21 TWSG1 AGRN CFH LCN2 SPON2 CDH17 DSCAM COL2A1 WFDC2 CA6 FSTL3 LAP3 ICAM5 GAS1 ALAD SERPINA10 SLIT2 NPPA FGFR3 PCSK2 SERPINE1 DDX19A LAYN CA11 ANG STAT6 UNC5C MTHFSD SYT11 GP1BA SNX1 IDH1 OGN MDGA1 PCBD2 CD244 PTPRS PDHX CNTN5 CNPY3 IHH GPD1 CPZ SCARF2 B4GALT2 ACY1 IGFBP7 MET PTEN TRIL DAPK2 EBI3 CD160 COL9A1 SMPD1 S100A12 IL1R2 CTSO STARD5 LILRA6 LIFR MYBPC1 AMY1A CCL16 MSMP PSG4 IRF3 NAP1L4 MAX CA13 PRSS27 NTN4 ST3GAL1 GXYLT1 IVD MFGE8 SERPINA1 CPB1 TLR3 CPQ SUB1 GSTM3 PLTP TP53I3 SERPIND1 A1BG ADAM22 CXCL10 TYRO3 NAPG SERPINB4 SH3BGRL2 NEO1 FAM177A1 CD86 APOB RSPO3 MYOM2 CLEC3B APCS PGD SERPINA5 AOC2 C8G TAGLN2 PGM2 TCEA2 GZMB NRP2 TREM1 CRTAM GRAMD1C MMP1 DCXR PLA2G12B RPN1 SPP1 NPL CCL25 NT5C HGFAC PMM2 HOMER2 CD200 UBE2N LILRA5 DEFA5 WIF1 DNAJC27 MGAT4B HMBS UNC5B ALCAM CRHBP MAPK3 SCG3 IL20RA IGFLR1 HDHD2 GCLM GSTP1 GCKR PDLIM4 KL NFKB1 FIS1 FAHD1 IDO1 MAN1A2 SERPINC1 SNCA HTRA1 PPCS ELANE B3GNT8 CXCL5 CCL7 POR OMG ART4 MGAT2 AHSG PRKCSH CLIC5 F11 SRGN CSF2RB KLK13 ATP1B2 GPC6 APLP2 NPDC1 CP EPHA5 OSMR AP1G2 ANGPTL1 TNR GZMA B3GNT2 IFNLR1 RETN PROS1 ECH1 MCF2L FSTL5 NPTX1 PPIL1 RARRES1 FAS VWC2 DNAJB1 RNPEP LYZ TREML1 LRRC4C FUT5 VTA1 RNASE2 PDCD6 ROBO2 GFRA2 GGPS1 PDCD6IP GSTA1 MAPK9 DEFB104A RAB31 GPN1 RNASE1 PCNP PELO RTN4IP1 CLINT1 FAIM QSOX2 ADH7 SERPINA3 RIPK2 SDSL ESM1 IL10RB PPIE DPP7 PSME2 FLRT3 COLGALT1 PGLS DLK1 NCF1 HEXIM2 VEGFC TGM2 USP8 THBS1 PCDH10 DOK2 IL1R1 PAICS DBNL CR1 PPT1 CLMP SELL OLFML3 GNPTG CPNE1 LIPN NUDT5 FAM20A KPNA6 ROR1 CAPN2 C4BPA SFRP1 MANSC1 PATE4 AGRP WFIKKN2 ANGPTL4 IL17RA CTSZ LRP4 UROD MAPK13 FCRL3 TGM3 KRT20 RHOC OBP2B CRTAC1 PIP4K2A SAR1A CPB2 CDH5 IGF1R ROR2 SEPSECS SAT2 ADH6 CST3 TEC FETUB REG1B PLOD2 GALP GLRX2 PLAT MYOC FLT4 TIRAP CAT THSD1 DNAJB14 CCL21 ABHD10 DECR1 PLCG2 ST8SIA6 MAGI2 CHI3L2 SERPING1 POGLUT1 IGFBP2 FJX1 NHEJ1 RGMB CRYZ IGFBP1 GATM MYO6 RPIA FKBP2 APOC3 FAM151A CCL28 PRPSAP1 CLEC1B KRT5 YWHAB ARRB1 RSPO4 MMP7 RNASE3 MIA PKP2 HSF1 CDHR5 TNFRSF11B MINPP1 RBP7 GHR CNRIP1 CALB2 DTD2 F5 ALDOC PMM1 AGT PPA1 NCAM1 HS3ST3B1 FOLR3 SIRPG CASP3 KLK11 ADGRE2 LGALS4 EMILIN3 MUC16 ALOX15B BMPER PAM IFNGR1 NUCB1 ANXA5 CCL27 PARVA CD7 ACADSB COMT SIAE PLXNB2 ENDOU VWA1 TIMP2 PRDX6 PRSS8 PRSS2 ANTXR2 PDIA5 GPC5 EPHA4 IGFBP3 RAP1GDS1 NMT1 QDPR KIR2DL4 CD48 LILRA4 POSTN HADH ITIH3 VWA2 CAPG PAK4 CCL19 LDHB SERPINB1 USP15 SPON1 PLD3 CD72 SHH CLSTN2 AK1 GLO1 DNER PCSK7 ADH1A GBP1 REG1A SOD3 SPINT3 CD5L NEGR1 SIRPB1 ITIH5 SPHK1 RELT PNLIPRP2 PTHLH SERPINF2 TBCB TRIM3 MAP3K3 APOL1 UBE2C ST6GALNAC6 DPEP1 SPINK7 RALB CCL17 SRL C1orf198 CCL11 RAB1A PEX14 FTL BST1 FMOD KCNAB2 ITIH2 TIMD4 MXRA7 EPHB6 PLG ZG16B ENTPD5 MAPKAPK2 OXT SEMA6B ANXA7 C1S GDF15 NTM FTCD KLK14 GREM1 PTPN7 MSR1 ECI2 POFUT1 FSTL4 THYN1 SFTPD GLIPR1 FCRL1 ADH5 TLR1 PGLYRP2 GM2A UROS PEBP1 BCAN LEAP2 DEFB1 CXCL8 RAB21 MCEE CNTN4 FGFBP1 CALCB CD300A IGFBP4 CRELD1 APOH NPTXR PGLYRP3 CCDC126 CD300C DNAJA4 GC SECTM1 ISOC1 HP C5 CINP TAC1 NFASC DTX3L ADAM9 NEK7 ANTXR1 REXO2 KREMEN1 HAVCR2 CHKB CXCL12 IDI1 PLEK GZMK CDCP1 UST IL1RAP APP TREML2 TNFAIP8 LZIC MYZAP CD109 PTGFRN BPNT1 FKBP4 ISLR2 PI3 CSRP1 EPHA1 F13B SCGB3A1 EPO HSD17B14 PNLIPRP1 CACYBP CRISP2 PSAP MBL2 AMIGO2 GALNT13 CD33 LRIG3 UBLCP1 TTL NUDCD3 F10 CD274 LRP8 CD36 GLCE SEMA6A KIRREL2 MPST WFDC5 CPOX LINGO1 XPNPEP1 CREG1 PTPRU EDIL3 CBLN1 BLVRB PRSS3 PRSS57 CADM1 ERLEC1 PYGL CD209 CRYGD S100A9 LMAN2L FOXO3 XRCC4 TNFSF15 MGP LUM C9 PSAPL1 HTN3 DDT TMEFF1 CSF1R PDGFA DNAJB11 ART3 APOL3 ECM1 KLB KLK12 LRIG1 GCA ARSB NTN1 FHIT FLT1 C1QC TFF2 NRCAM FAM3D FUT8 ANXA1 CRH TAPBP STX8 SIGLEC14 C1R CNTN2 ACP5 MLN MMP13 SHMT1 PDE5A ESAM H6PD DEFB4A CA10 TGFBR3 FER EPHB2 TNFSF8 CFHR4 UBASH3B TNFRSF19 BIN1 XCL2 TAPBPL PDGFD LILRA2 CST1 JUND CFHR3 HBEGF IL2RB CHI3L1 SERPINA11 CASS4 BOLA3 FBLN1 PSG5 SIGLEC7 CCL3 CCDC80 THBS4 FRZB CTSE CHAD ERAP1 RBM17 SPATA20 CA12 IFI16 CD46 BTNL8 TXNDC15 TPST1 APRT FLII FN1 METTL24 MMAB SRA1 CA1 PREP PPP2R5A

Column: 12672_2024_1331_MOESM1_ESM.xlsx-Table_S3-Supplementary_Table_3_Results_of_proteome-wide_Mendelian_randomization_of_prostate_cancer_PRACTICAL
Genes (1604): MX1 CD33 POMC TAPBP KLK10 TRDMT1 GABARAPL2 FKBP2 C1QTNF5 B4GALT2 NUDT5 BIN1 PFKM UBE2C RAB31 CXCL9 CNTFR PNLIPRP2 TAGLN2 F2 MMP19 NPW SRGN HMBS ARG1 FBLN5 PROS1 LAMC2 SIGLEC14 PSG9 PCBD1 FAH PPP1R1A PRDX1 SECTM1 FAM177A1 FGFR1 C1R REG3G FGR GAA DNAJB9 EPHA10 ANGPT2 NRBP1 CTSZ IL1R1 XRCC4 ARSK XCL2 C6 PPIH SLMAP SEMA4C CCL8 ACY1 TEC ACAT2 STARD5 AKR7A3 COL3A1 SERPINE1 PSMD9 TBCE PTK7 MCEE IGSF3 TWSG1 SPINK6 FGL1 ALDOC CD109 FN1 PLEKHA1 ICAM1 BPIFB1 AMIGO2 H6PD SGK3 HS3ST3B1 PZP TMEM132C FLII NOTUM CRISPLD2 RBM17 LUM MPO NPTXR SEMA5A RAB1A PSG5 ACAP2 CDHR5 NOTCH1 SFRP1 HADH IL22RA2 AMBP UBXN2B CLMP GNGT2 AFM FCN2 SPINT3 ITIH1 HK2 MAPK12 VTN GMFG DTD2 AKR7A2 OMG PGLS PXDN ESM1 NAGK CRELD1 LDHC CD48 PLA2G2A GLO1 SYK NEGR1 BMPER PRKCA MIA PDGFRL C7 TMEFF1 ADAM23 COL2A1 EPHA2 TNFRSF1A MATN3 ADH1C NPL EBI3 CCL25 MET DHX58 NT5DC3 IGFBP5 LHB CLEC3B LPO SRI FCN3 RPE MAGI2 CD59 LRP11 CHI3L1 GXYLT1 IL17B SCGN B3GAT3 GSR CFD VOPP1 GCLM CNTN2 FKBP7 MUSK MBL2 PDLIM1 UBE2N TCN2 TNC IL6ST JAG1 ENTPD6 IL17RA ARRB1 LILRA5 UNC5D DTX3L TIMP2 RARRES2 LILRA4 FLRT3 HTATIP2 CHAD SRA1 SERPINF1 FHIT RRM2B PSMB1 SMAP1 INHBB PGP HS6ST1 TGM3 CTSF ANXA2 CD4 NME2 ECHS1 PMM2 AHSG DNAJB1 IL33R MCL1 MGAT4B ARB2A FCRL6 ZG16B CD248 DNAJA4 PRCP NUCB1 GUSB SIGLEC9 CFHR2 THBS1 AKR1B1 STIM1 GAS6 CCL19 PLAT CYB5R2 ETFA LILRB1 SEMA3E TES IL18RAP UBASH3B TCL1A CD5L QPCT REN GUK1 CD36 FER PRSS1 SCUBE3 TXNDC15 PCOLCE VPS26A PTPN7 GSTM3 LINGO1 WBP2 ARFIP1 DNAJC10 MAP2K1 PRKCB CTSB HNRNPAB ATF6 CPNE1 GPC1 APOA5 PTHLH DEFB1 KLK8 MAPK8 EGFLAM SEMA6A MANBA GZMA SHH ATF6B PLCG1 IGSF8 SERPINA4 ASL CPA4 OAF GRHPR EGF SDCBP2 REXO2 MASP1 FGF23 IL2RB HTN3 SCG3 PF4 MRC2 EPHA1 PGM2 LSAMP FAS NLGN1 GFRA2 AMY1A COLGALT1 QPCTL TPP1 PCNP RBP1 PGD GUCA2B DSCAM P4HB PTN ANTXR2 CXCL1 RET ENPP2 ST3GAL1 GLTPD2 GKN2 MYZAP CBR1 ARHGAP25 WFDC2 IGLON5 FAM20A MAPKAPK2 DOC2B PCDH9 PDXK SIRPG CCDC134 ANTXR1 CRIPTO CD14 NCR1 GALP MTHFD1 SOD3 FABP2 LEFTY2 PCSK2 S100A7 SEMA4A NRP1 ZFAND1 RHOC CTSH ABLIM3 NTN4 PLA2R1 STX7 MGAT2 FCGR2B POSTN CD300A CFHR3 SEMA6B ADH7 AGT PDGFD UBLCP1 GSTM1 FRZB NDST1 DBI CNP ATP1B2 NT5C VWA2 CHST9 CCDC50 NUDCD3 PRSS8 RNASE4 GPNMB DCXR CLSTN1 ATXN3 NFASC LYPD3 HDGF RELT TAC1 IL20RA ALDH1A1 ST13 DMKN ADK DNAJC30 CACYBP COL11A2 MAPRE2 IL10RB CNDP1 CTSD CPOX BCAN VAV1 USP8 MAPRE1 CTSS SPHK1 CD244 CXCL16 CCS ALDH3A1 SERPINA9 GSN IL15RA BLVRB APOC1 GSTM4 F13B SNPH ENG FBP2 NDE1 GREM1 ENPP7 UST RIPK2 ICAM5 CDNF PLOD3 LANCL1 SNCA HGFAC VEGFA MSMP POLI DEFA5 BTD SPON2 GLIPR1 AGRN TMEM106A MANSC1 CA8 PDCD6IP NDRG3 SH3GLB2 IGFBP3 RTN4R TIMP4 TAGLN COLEC11 DEFB4A KIAA1549L ASRGL1 GP6 PIK3CG GRAMD1C PLEKHA7 FAM171A1 CEL CXCL12 SLAMF6 ASIP LDLRAP1 SERPINB4 CAT DAPP1 CST2 INPP5B TBCB MATN2 CCDC126 SCARA5 COL1A1 TPSB2 CLEC4C CHI3L2 SFTPD APOBEC3G PNP PRDX6 TNFAIP8 FTCD HPGDS PTPRS SIGLEC6 CD72 PCSK7 ACP1 KLKB1 TMEM132A CD177 CHST15 TFF2 ENTPD5 PGLYRP2 CCL7 ECM1 BDH2 MAX CNTN4 SERPINA10 APOA4 EIF2B1 CRH TGM2 SFTPB DKK1 IFI16 DDX19A DPEP1 MINPP1 DPY30 METTL24 SIGLEC7 TG SPON1 BMP7 IDH1 CDKN2D SELE FBP1 TMEM106B DTYMK ABHD10 GMPR2 LYVE1 HYAL1 GLCE FCN1 CST4 HBZ IGFLR1 MAP3K3 GPCPD1 SLAMF7 CNPY3 CD46 S100A14 GALNT16 PRSS57 SPARCL1 LY9 PARP1 CA12 GNPNAT1 EFNB2 OXT GATM SCGB3A1 CNRIP1 IL1RN APCS FCER2 CDCP1 ITIH3 GSTO1 SPINT2 DARS2 APOL1 PDIA5 CCL15 IDUA BTN3A3 MAPK9 EGFR SERPINA1 CTSO EFEMP1 LTBP4 FSTL1 B3GNT8 PLA2G7 PMM1 TXNL4B NPPA TRIO TLR2 ACAN PAWR APOC3 SERPINE2 IGFBP6 CD300C DLL1 ADH6 INSR PLOD2 SERPINB13 IL22 PREP PI3 RNASET2 TREM2 PAK4 EGLN1 TSTD1 RGMA PPIC CROT ASGR1 MMP9 MYO6 CRISP2 PHPT1 PATE4 FSTL4 QSOX2 ADH1A REG4 FKBP4 HABP4 PELO NMT1 COL6A3 AK1 ASPH ALB IL12RB1 B4GALT7 CCL5 ENPP5 SHANK3 MMP13 SLITRK6 EDAR SH3BGRL3 NQO1 CASP3 PRPSAP2 ERLEC1 PGLYRP3 ALDH2 ANG ARSB CPXM1 CXCL10 CPB1 ALAD MTHFD2 PCYOX1 PLAUR CA11 APOE SIGLEC5 DDT HPCAL1 PEAR1 ACADVL SAA4 PSAT1 AASDHPPT AOC2 PRG3 BCL10 TMEM190 CDH17 PNKP C5 PYGL TSSC4 MIF IGFBP7 PLD3 DNAJC27 EPHB6 CCL11 MMAB GLRX LRRTM4 CSRP1 XXYLT1 MAP1LC3A C1RL C1S INSL5 PSG4 DLK1 DBNL SIGLEC12 RBP7 CHST4 CA3 CYB5D2 CHRDL2 NAGPA MANEA NSFL1C SBDS CST5 CDH5 MVD SPINK2 ST8SIA6 USP15 TEK BPI REG1B PLAU PRKCSH MTHFS ANXA11 ITIH2 TNFAIP6 LCP1 KRT5 INHBC OMD PKDCC WFIKKN1 ICOSLG SDSL MMP8 MLN GSTZ1 ANXA5 S100A9 COL9A1 APLP2 PPA1 CYB5A NUDT9 LILRB2 HAPLN1 DNAJB14 KIR2DL4 ART4 CXCL5 PSAP C8G GAPDH PDCD5 AP1G2 ANXA7 CD200R1 SLITRK5 LRP10 NADK IL1R2 CTSE TMEM132B GPX7 EVL TAPBPL GCA FOLR3 PPID FGF2 PTPRJ CLIC5 CXCL6 GALNT13 GNRH2 ALDH6A1 PSG7 PGM1 MPPED2 GDF15 WIF1 UNC5B MSMB IGF2R TTL PRSS27 PSAPL1 CETN3 IL16 GRN PRSS3 ADH1B NTN1 KLK7 IGF1R PF4V1 CEACAM8 NPNT CLEC11A CHIT1 CPQ SORCS1 RARRES1 RNASE6 CPM SHMT1 FGFBP1 ROBO2 TYRO3 RAP1GDS1 OLR1 CCL21 AZGP1 KREMEN1 WFDC5 LRP8 SPINK4 CLEC12A MYOM2 ATRN IRF3 CHGB UBE2F FIS1 FOLR2 CCL23 MST1 PRTN3 PTGR1 ERBB3 SLIT2 APOA1 C1QL1 DLL4 CFL2 OGN IFNAR1 EMILIN3 NRXN3 ADAMTSL1 PDLIM4 VAT1 ISLR2 DSG2 DYNLL2 TIMP3 NT5C3A CFH CLINT1 PTGFRN ANXA4 CX3CL1 TNXB MAPK3 BCAM PRPSAP1 COL10A1 CP TIE1 ENTPD1 ACADSB SYT11 OPCML CDKN1B CALB2 BTC MGP CST1 GAS1 BOC NTRK2 SERPINA5 FAIM FAHD1 NUDT1 PLEK SF3B4 PLA2G12B SPOCK2 ZYX RAB22A RNASE1 CES1 AMY2A GBP1 LYZ GSTA1 ROR2 AKR1C3 CD58 UNC5C DNAJB11 PLXNC1 SDF2L1 SPINK5 CRLF1 THBS4 LOXL3 CRHBP NTF3 IL12B CA6 BDNF ESAM KL SAA2 ACVRL1 PDE5A TNFSF8 GHR APMAP ISG15 CR2 LGMN TPI1 NCF1 PCDH10 NEK7 TMEM132D KRT20 CREB3L4 HSD17B14 PTPRU ITIH5 ARF4 CKMT2 VIM SEMA3G GRAP2 APOH FAM151A SERPINC1 LIFR PSME2 UGDH F10 MCEMP1 FGL2 POFUT1 GGPS1 AKR1A1 A1BG BOLA1 PDCD6 FCGR3A LCN1 FAM20B SHBG PLTP CCL28 IL5RA HAGH FLRT2 GLRX2 PLG GPT DECR1 S100A4 S100A12 NCAM2 APOB HAVCR1 SERPING1 GSTP1 SELP SELPLG ENO2 ANGPT1 CSGALNACT2 TLR1 GZMK SFRP4 THBS3 DLK2 S100A16 NOTCH3 LILRB3 TREM1 NTRK3 RCN1 EFNA3 CHST11 PAICS ARL4D IDI2 PPT1 CA1 NID1 CNTNAP2 GLB1 SIAE ROBO1 ISOC1 RSPO1 COCH B4GALT1 SIRPB1 DUT OLFM1 FUT3 FAM171B F7 LRP12 VTA1 PKLR MMP10 B3GALT6 PROC PTGDS OLFML3 ACE CBLN4 CCL18 C3 STX8 CHMP2B ADIPOQ ECI2 ATOX1 CHST12 LRIG1 CCNH FLT4 CFHR1 CST6 FCRLB RSPO3 PTGES2 OBP2B CCL14 TALDO1 IFNGR1 TLL1 PMEL POLM SORD ACAT1 PYY MUC16 GLIPR2 TREML1 PPIL1 RPN1 NRCAM MMP7 HGF PSG3 ENPEP PEX14 CXCL8 KLK12 HP FUT8 MYOC PTEN COLEC10 RNPEP MAPK13 LRP4 SELL SNUPN ASPN GPD1 KCNAB2 SPINK1 PROK2 SPATA20 KLRB1 ALCAM IGFBP1 SIRPA NMT2 AGER DNER CRABP2 CA10 TNFRSF19 FGFR3 COL18A1 KYNU PNLIPRP1 CD68 CTRB1 LEPR HDHD3 CRYBB1 SUB1 TIRAP TXNDC5 GDI2 C1QC GP5 NPTX2 TNFSF13B RAD23B SERPINA12 EPO AGRP CRYGD DEFB104A THBS2 CR1 ECH1 SMOC1 NHEJ1 PLXNB2 FCGR3B OLFM2 GPC5 MTRF1L FSTL3 TRIL BPNT1 CHGA GZMM DCLK1 HSPG2 LIPN ST6GALNAC6 FCRL1 TFF1 SDF2 MRC1 RBP5 LDHB ASAH2 MAP2K3 NAAA LGALS2 CD7 NETO1 ARPC1B STAMBP PCSK9 SLITRK3 FOLH1 EPHA5 METAP1 KRT1 PILRA HEXIM2 SPOCK3 IL1RAP IL27RA LRIG3 LIMA1 COL6A1 CCL16 FTL ADH5 CBR3 C4BPA CA13 LRPAP1 SEPSECS GGH CLSTN2 FCRL4 LGALS4 A4GNT JUND TGM4 BTNL9 TGFBR3 SAR1A CCM2 LMAN2L SMPD1 ADAMTSL2 PKP2 LCN2 ITPKA KPNA6 CST7 IVD SPARC ENO3 VWA1 DCTPP1 APRT S100A6 ALOX15B SAA1 CACNA2D3 MDGA2 NCAM1 NBL1 SMPDL3A MGAT4C FKBP1B DUSP28 GMDS ERAP2 HSP90B1 CALCB GZMB GFER TCEA2 SULT2A1 FBLN1 ART3 SMAD1 IL36R FGG PDE4A EVA1C TPM4 NTM AMY2B NFKB1 COLEC12 SERPINB8 YWHAB IFNLR1 CPZ MANSC4 COL6A2 EPHB1 PDGFA FLT1 INHBA RTN4IP1 PCBD2 GFRA1 PRSS2 TPST1 LGALS3 FH UROS IL2RA MMP12 EIF1AD LRRC4B SEZ6L CAPG TSG101 RNASE2 LY75 LRRTM2 SERPINA11 ANGPTL3 MAN2B2 SCARF2 DOK2 CNTN1 HOMER2 IGLL1 NUDT2 HGD A4GALT IFIT3 SMOC2 ACP5 ANKRD27 PIP4K2A CHL1 PLXND1 LGALS9 AP2A2 FGFBP3 ITPA STC1 PSMB4 PIP NELL1 CLPS BET1L CXCL11 SIGLEC1 PPP2R5A DPEP2 FETUB LRRC15 ARHGEF25 LRRC4C FABP1 BOLA3 LECT2 RFESD TCN1 RTP4 BRSK2 SPINK7 TNFSF14 STAMBPL1 VIT CTRB2 KPNA2 BPHL CD209 COL15A1 IL18R1 ENDOU PPCS CBL KIRREL2 RPS6KA1 SCUBE1 CSF2RB CRTAM SAT2 NAPG CPLX1 MFNG SPP1 TREML2 UCMA NPDC1 APOL3 GMPR TNR CCL27 TNFSF12 PARVA SEMA3C MDK ELANE DSC2 IDI1 WFDC1 C1orf198 MATN4 PCSK1 MMP2 BST1 NLGN2 CLN5 GSTT2B MTHFSD FCGR2A ALDH3B1 TFPI2 DDX19B NME4 ENGASE IBSP PDCD1LG2 BID THG1L HHIP CREG1 KLK14 MSR1 APP FSTL5 BCHE TGFBI MPG REG3A CD274 SRL SERPINH1 SVEP1 PRSS22 LCT UROD LILRA2 ICAM4 MAN1A2 CAMP SCARF1 NMRAL1 CRAT KLB MYBPC1 CD55 AKR1C4 COMT IFNL3 LGALS3BP C1QTNF3 RGMB DAPK2 COMP PARK7 TRIM3 ANGPTL1 TNFRSF1B DNAJC17 SNX8 PDHX SNX1 MAN1C1 GC CBLN1 TNFRSF11B RETN PENK IL17RD FOXO3 PDGFRB ARL3 SERPINF2 RFK PDGFRA CDON GM2A DKK3 CCL22 CNTN5 TF HBQ1 LDHA KLC1 SLITRK1 XPNPEP1 GPC6 ANGPTL4 GPN1 TPST2 CHKB PIANP IGFALS ADAMTS5 KNG1 CRNN ITLN1 OSMR HAVCR2 BTNL8 EPHB2 NPTX1 ESD VEGFC SULT1A3 TNFSF15 CMPK1 MDGA1 POGLUT1 ERAP1 FAP TFPI SERPIND1 LBP GNPTG POMGNT2 KIT CCL3 SERPINB5 THSD1 CFHR4 KIR2DL3 ACYP2 UGT1A6 PPP1R14A CYTL1 TIMD4 PLXNA1 RCAN1 ANXA1 CCT5 ULK3 SPINT1 MMP1 HSPB1 NTNG1 B4GALT6 PCOLCE2 RALB NOG NCAN DCTD CRP SERPINA3 CST3 EDIL3 NQO2 IGFBP2 UAP1 NAGLU POFUT3 CINP C9 REG1A HDHD2 ALKBH3 PIGR C1QTNF9 ITIH4 TLR3 CFHR5 RPIA CRTAC1 NUDT12 MFGE8 ADM2 AOC1 RSPO4 LAYN APOF SH3BGRL2 TIGIT DPP7 AIF1L CPN2 QDPR LAP3 LILRA6 ADGRF5 SUMO3 SERPINB1 HEBP1 TXNDC12 MCF2L GNMT THYN1 CD200 HRG ACP6 ELMO1 FUT5 ENPP6 PLCG2 TFF3 PAM ALDOB CRADD STAT6 ADGRE2 ADAM22 CD8A RAB21 GREM2 NT5C2 ADAM9 IGFBP4 PMVK CD86 B3GNT2 KLK13 ABO HEXB ADAMTS13 FCRL3 MFAP2 CPB2 CCDC80 MXRA7 PLXNA4 S100A2 VNN2 HMOX1 IL11RA NNMT IL6R HSF1 RECQL CD160 CASS4 RRAS2 LEAP2 SNAP29 UPP1 NMB POR BMP1 SWAP70 MGAT1 PDK1 F11 LILRB5 ST3GAL6 GNLY PTPN9 TFRC DECR2 PGLYRP1 ITGA2 RNASE3 CELA2A NT5E FJX1 LAG3 NRP2 UGT1A1 EPHB4 MPST HIBCH LRRC32 TPSAB1 PECR PNLIP NIT2 LTF DNAJB12 TMEM9 NEO1 LZIC GOLM1 CRYZ FAM3D TNFAIP3 BPIFA2 ACOT13 CTSV IDO1 NAP1L4 RMDN1 IHH MXRA8 MFAP4 TNFRSF21 GLRX3 HEXIM1 HINT1 NT5M CCL17 CSF1R GCKR DPT PEBP1 HTRA1 TNFRSF17 CADM1 ACADM DNAJB6 F5 FAM3B KDR SEMA4D RRM1 GRAP CAPN2 TP53I3 FMOD VWC2 RAB6B ROR1 DNAJB4 NID2 HBEGF DEF6 TESC PPIE IGDCC4 CLEC1B ACAA1 EPHA4 RBP4 GP1BA NPPB KLK11 CFI WFIKKN2 EPB41 IRAK4
